Gene lists read by software from the paper's tables and supplementary files (Rummagene). Names were converted to human gene symbols, whatever the organism studied; row order is not kept.

Genes (24): EHF ELF1 ELF2 ELF3 ELF4 ELF5 ELK1 ELK3 ELK4 ERF ERG ETS1 ETS2 ETV1 ETV2 ETV3 ETV3L ETV4 ETV5 ETV6 ETV7 FEV FLI1 SPDEF
Column: mmc1.docx-2-Gene
Caption: Supplementary tables

Paper: PMC6520639
